Paper: PMC10230508
Gene lists read by software from the paper's tables and supplementary files (Rummagene). Names were converted to human gene symbols, whatever the organism studied; row order is not kept.

Column: 43069_2023_Article_230.nxml--Unnamed_8
Caption: The number of machines m for groups A, B, C, D, and E is **2**  Detailed information of benchmark random instancesInst.C1C2C3C4C5C6C7C8C9C10avg.
Genes (8): C2 C7 C4A C6 C12orf57 C5 C9 C3
